Source: Rummagene, which extracts columns of genes from supplementary tables. Genes are given as human symbols even where the study used another organism, and not in the table's order.

Genes (7): RPS13 RPS15 RPS16 RPS17 RPS18 RPS19 RPS20
Column: jogh-14-05022-s001.pdf-3-S10

Paper: PMC11317913
